Paper: PMC12513486
Gene lists read by software from the paper's tables and supplementary files (Rummagene). Names were converted to human gene symbols, whatever the organism studied; row order is not kept.

Column: jciinsight-10-193119-s228.xlsx-Figure_1a-Unnamed_5; jciinsight-10-193119-s228.xlsx-Supplementary_figue_1b-Unnamed_5; jciinsight-10-193119-s228.xlsx-Supplementary_figure_1c-Unnamed_5
Genes (189): ABCB1 ACKR4 ACTG2 ADAMTS3 ADAMTS5 ADGRB2 ADGRL3 ADRA2B AKAP5 AMHR2 AMPH ANKRD36B ANO2 APOL5 AQP3 ARHGEF39 ARMS2 B3GNT7 BCHE BIRC5 BPI BTBD16 C10orf95 CABYR CBLN2 CCKBR CCR1 CCR5 CDH10 CDH12 CDH18 CFAP45 CHRNB2 CHTF18 CNDP1 CNGA2 CNTN1 CNTN4 CPNE6 CRISPLD1 CSF3 CYB5R2 DACT3 DAGLA DMD DRC11L DRD2 DYNAP EPB42 EPHA6 ERLN EXO1 FABP7 FAM13A FAM217A FATE1 FIGNL2 FKBP10 FRMPD4 FXYD2 GEMIN2 GLI3 GLUL GNAL GNB3 GPC5 GPR50 GPR52 GRAMD1B GRB14 GRIA2 GRIK1 GRIN2B GTSE1 H2BC12 H2BC13 H3C13 HJURP HLA-DPB1 HOGA1 HTR1F HTR2B INA IP6K3 IQGAP2 IQSEC3 ITGA11 ITPRID1 KALRN KCNA6 KCNC1 KCNT2 KIRREL3 KLRK1 KRT1 KRT24 KRT36 KRT72 KRT74 KRTAP4-8 LAX1 LIPM LMOD3 LRRK2 LRTM3 MAB21L2 MAP1A MAP2K6 MATN1 MDGA2 MIP MMP3 MROH2A NCR1 NDC80 NHLH2 NPB NPY5R NRG2 NRXN1 OR1L6 OR2M4 OR51E2 OR5K2 OR5P3 OTOA OVCH2 P2RY12 PASK PCDH17 PCDH18 PCDHB7 PDGFRA PHC1 PIF1 PIK3C2G PITPNC1 PLA1A PLCD4 PLCE1 POTEG POU2AF1 PRSS54 PTK7 PURG RARB RBP4 RCBTB2 ROBO1 ROBO2 RTBDN RTN1 SCN9A SELE SENP8 SERPINA4 SKA3 SLC1A6 SLC22A1 SLC2A4 SLC30A8 SLC44A5 SLITRK1 SPINK4 SPRY1 STXBP5L SUGCT SYT9 TACR3 TFAP2B TFDP3 THBS4 THEM6 TMEM97 TMLHE TNS1 TPTE2 TRAIP TRARG1 TREM2 UNC80 VEPH1 WDR49 WNT5A XKR7 ZDHHC22 ZMAT4 ZNF676 ZNF878

Column: jciinsight-10-193119-s228.xlsx-Figure_1a-Unnamed_6; jciinsight-10-193119-s228.xlsx-Supplementary_figue_1b-Unnamed_6; jciinsight-10-193119-s228.xlsx-Supplementary_figure_1c-Unnamed_6
Genes (191): ABCB1 ACKR4 ACTG2 ADAMTS3 ADAMTS5 ADGRB2 ADGRL3 ADRA2B AKAP5 AMHR2 AMPH ANKRD36B ANO2 APOL5 AQP3 ARHGEF39 ARMS2 B3GNT7 BCHE BIRC5 BPI BTBD16 C10orf95 CABYR CBLN2 CCKBR CCR1 CCR5 CDH10 CDH12 CDH18 CFAP45 CHRNB2 CHTF18 CNDP1 CNGA2 CNTN1 CNTN4 CPNE6 CRISPLD1 CSF3 CYB5R2 DACT3 DAGLA DMD DRC11L DRD2 DYNAP EPB42 EPHA6 ERLN EXO1 FABP7 FAM13A FAM217A FATE1 FIGNL2 FKBP10 FRMPD4 FXYD2 GEMIN2 GLI3 GLUL GNAL GNB3 GPC5 GPR50 GPR52 GRAMD1B GRB14 GRIA2 GRIK1 GRIN2B GTSE1 H2BC12 H2BC13 H3C13 HJURP HLA-DPB1 HOGA1 HTR1F HTR2B INA IP6K3 IQGAP2 IQSEC3 ITGA11 ITPRID1 KALRN KCNA6 KCNC1 KCNT2 KIRREL3 KLRK1 KRT1 KRT24 KRT36 KRT72 KRT74 KRTAP4-8 LAX1 LIPM LMOD3 LRRK2 LRTM3 MAB21L2 MAP1A MAP2K6 MATN1 MDGA2 MIP MMP3 MROH2A NCR1 NDC80 NHLH2 NPB NPY5R NRG2 NRXN1 OOSP1 OR1L6 OR2M4 OR51E2 OR5K2 OR5P3 OTOA OVCH2 P2RY12 PASK PCDH17 PCDH18 PCDHB7 PDGFRA PHC1 PIF1 PIK3C2G PITPNC1 PLA1A PLCD4 PLCE1 POTEG POU2AF1 POU5F1B PRSS54 PTK7 PURG RARB RBP4 RCBTB2 ROBO1 ROBO2 RTBDN RTN1 SCN9A SELE SENP8 SERPINA4 SKA3 SLC1A6 SLC22A1 SLC2A4 SLC30A8 SLC44A5 SLITRK1 SPINK4 SPRY1 STXBP5L SUGCT SYT9 TACR3 TFAP2B TFDP3 THBS4 THEM6 TMEM97 TMLHE TNS1 TPTE2 TRAIP TRARG1 TREM2 UNC80 VEPH1 WDR49 WNT5A XKR7 ZDHHC22 ZMAT4 ZNF676 ZNF878

Column: jciinsight-10-193119-s228.xlsx-Figure_1c-Gene_name_Generated_at_ensembl_Biomart
Genes (11): GABRA1 GABRA2 GABRA3 GABRA4 GABRA5 GABRA6 GABRB1 GABRB2 GABRB3 GABRD GABRE

Column: jciinsight-10-193119-s228.xlsx-Supplementary_figure_1e-Gene_name_Generated_at_ensembl_Biomart
Genes (6): GRIN1 GRIN2A GRIN2B GRIN2C GRIN2D GRIN3B

Column: jciinsight-10-193119-s228.xlsx-Supplementary_figure_1f-Gene_name_Generated_at_ensembl_Biomart
Genes (5): GRIK1 GRIK2 GRIK3 GRIK4 GRIK5

Column: jciinsight-10-193119-s228.xlsx-Supplementary_figure_1g-Gene_name_Generated_at_ensembl_Biomart
Genes (8): GRM1 GRM2 GRM3 GRM4 GRM5 GRM6 GRM7 GRM8

Column: jciinsight-10-193119-s228.xlsx-Supplementary_figure_1h-Gene_name_Generated_at_ensembl_Biomart
Genes (5): GABRG2 GABRG3 GABRP GABRQ GABRR2

Column: jciinsight-10-193119-s228.xlsx-Supplementary_figure_1m-Gene_Symbol
Genes (6): GABRA3 GABRA4 GABRB2 GABRG2 GABRP GABRR2
